Paper: PMC11459579
Source: Rummagene, which extracts columns of genes from supplementary tables. Genes are given as human symbols even where the study used another organism, and not in the table's order.

Column: CAM4-13-e70276-s006.xlsx-Sheet1-Supplementary_Table_S3_List_of_the_primers_used_in_this_study
Genes (8): ELK1, ELK4, EPHA1, EPHA10, EPHA2, EPHA3, EPHA6, EPHA7

Column: CAM4-13-e70276-s002.xlsx-Sheet1-Supplementary_Table_S4_List_of_genes_encoding_cell_surface_proteins_expressed_in_LNCaP_cells
Genes (22): ADAM7, BMPR2, CDH12, EFNA4, EFNA5, EPHA3, EPHA7, FGFRL1, MPP2, NCAM2, PRRG4, SLC25A10, SLC26A1, SLC30A4, SLC45A3, SMCO4, TM7SF2, TMEM134, TMEM184C, TMEM52, TMPRSS2, TRPM4
